Paper: PMC9556990
Gene lists read by software from the paper's tables and supplementary files (Rummagene). Names were converted to human gene symbols, whatever the organism studied; row order is not kept.

Column: Table_2.xlsx-Sheet2-Unnamed_0
Caption: the relationship between DEPRGs and immune cells with significant differences ( Figure 4C and **Supplementary Table 2**)  Click here for additional data file
Genes (11): ELANE, PLCG1, GSDMC, CASP1, CASP5, NLRC4, PJVK, PYCARD, CASP4, AIM2, IL18

Column: Table_1.xlsx-prg-PRG
Caption: 2017; Shao et al., 2021; Ye et al., 2021, and they are listed in **Supplementary Table 1**  Click here for additional data file
Genes (32): IL6, PYCARD, NLRP2, CASP3, NLRC4, GSDMD, NOD2, TIRAP, NLRP3, SCAF11, AIM2, GSDME, IL18, CASP8, NOD1, GSDMB, PRKACA, CASP1, CASP6, GPX4, CASP9, TNF, ELANE, PLCG1, NLRP7, CASP5, CASP4, PJVK, GSDMA, NLRP6, GSDMC, NLRP1
